Paper: PMC8485521
Source: Rummagene, which extracts columns of genes from supplementary tables. Genes are given as human symbols even where the study used another organism, and not in the table's order.

Column: 13048_2021_Article_882.nxml--Target
Caption: Ovarian cancer (OC) is the most common cause of cancer related deaths among females [**1**]  All of the miRNAs associated with DDP resistance in ovarian cancerBCL2XIAPXIAP, BCL2L2, and BIRC5BCL2L2BIRC5MCL1PDL1LGALS3BAK1PDCD4UBE2NPARP1BRCA1ERCC2CDKN1AmTOR and PLK1FIP200PI3KIGF2BP1PTENMETIGF1RmTORmTOR and p70S6K1CXCR4MAPKERKMAPK1PRKCDNOTCH1WNT2BPSAT1SOX9SOX3C-MYBC-JUNFOSL2E2F3EZH2TWIST1SNAILBMI1ZEB2EZH2 and SIRT1RNF2HIF1aDNMT1DNMT3A, DNMT3B, and SP1MDR1ABCB1ABCA1, ABCA10, and ABCF2SLC40A1ATP7A/BCOL1A1ITGB8SDC4SDC3CNTN1KCNMA1KEAP1
Genes (45): ABCB1, BAK1, BCL2, BCL2L2, BIRC5, BMI1, BRCA1, CD274, CDKN1A, CNTN1, COL1A1, CXCR4, DNMT1, E2F3, ERCC2, EZH2, FOSL2, IGF1R, IGF2BP1, ITGB8, KCNMA1, KEAP1, LGALS3, MAPK1, MCL1, MET, NOTCH1, PARP1, PDCD4, PRKCD, PSAT1, PTEN, RB1CC1, RNF2, SDC3, SDC4, SLC40A1, SNAI1, SOX3, SOX9, TWIST1, UBE2N, WNT2B, XIAP, ZEB2
